Paper: PMC5739778
Source: Rummagene, which extracts columns of genes from supplementary tables. Genes are given as human symbols even where the study used another organism, and not in the table's order.

Column: oncotarget-08-106844-s003.xlsx-Sheet1-Ortholog_of_target_gene
Caption: analyzed using TargetScan, miRDB, and miRBase (predicted target genes of miR-34c are listed in **Supplementary Table 2**)
Genes (740): GAB1, FOXG1, MGAT4A, BCL2, UQCC6, SVIP, RGMB, POU2F1, WDR91, CBFB, METAP1, RELN, CBFA2T3, TM9SF3, COL12A1, VAT1, FLOT2, ZBTB20, GRHL2, OXSR1, WSCD2, CFAP418, SLC5A3, C2CD4A, GABRA3, EPN2, ST8SIA3, SHOC2, LRRC55, ALCAM, ADIPOR2, DBNL, CSNK1G1, PAN3, FAT2, ATXN7, SEMA4B, HNF4G, RAB43, ITGB8, NDC1, LDHA, CREB5, PGF, SLC6A17, ABRAXAS2, RIMS3, PARD6B, PIP4P2, DNAJC16, HMGB1, AGAP2, CELF3, SPRY1, ZNF281, SERPINF2, ADGRL1, CTNND2, GABBR2, CACNB1, SYT1, PAG1, SERPINE1, GMNC, PTCHD1, FBXO41, FAM131B, KCNH7, MIDEAS, TFDP2, PRRG3, TMEM52B, ARPP19, PTPN4, WTAP, ZNF207, IL6R, MINAR1, VCL, TANGO2, PREB, PTPRM, KITLG, RSPO4, INA, USF1, INPP5K, ESYT3, FOXJ2, RHOV, DNAJC24, ROCK1, ERC1, LRRTM2, SEH1L, CALCR, PPP2R3A, NUMBL, RAE1, BMP3, ZSCAN29, GK5, DAGLA, ARHGAP1, NPNT, KIAA1217, TMED8, HNF4A, AAGAB, DCX, ABR, NABP1, CDIP1, FAM133A, ANP32B, LMAN2L, ZDHHC17, SYT9, CD47, VPS37A, WASF1, GRHPR, PAX5, MET, ARPIN-AP3S2, GPR22, THAP1, SPRED1, LYSET, PDGFRA, XPO5, PDCD4, ATXN7L3B, CREB3L1, LEF1, COPS7B, PPM1L, CERS4, VPS37B, TMEM250, TMEM164, ACTR1A, PGM1, UCK2, CNOT6L, ZNF641, KCND3, ARSJ, DOK6, RAB21, SRR, ITSN1, RARB, PHF19, GMFB, UBN2, INO80, LHX9, ACOT11, UBE2G1, FBXO30, ZNF593, CREBRF, BAZ2A, IPO11, AIDA, PDE7A, CTTNBP2NL, SCN2B, AMER1, ERN1, MSL2, MIGA2, MAZ, RPS6KL1, TANC2, SEMA4C, TBL1XR1, SGTA, SYNJ1, ACBD3, MFSD6, SEMA5B, STX17, DMAC2L, MCTP1, STX1A, DGKZ, EMC3, ATG9A, TRIM67, SNAP25, LZTS3, TENT5A, SOX4, ANK2, ARID4A, CORO1C, DRC7, FAT3, QNG1, CNTNAP2, CDC25A, CNOT6, HDAC1, SDK2, PSD3, ATG4B, ESRRA, RTF1, THSD4, CYB561D1, CACNA1E, SAR1A, CR2, AP1B1, SIX3, SNX30, ACVRL1, DAAM1, CAMK4, CPEB2, NMT2, YY1, PPP4R2, HTR2C, MAP2K1, SNX12, RFX3, TMEM184B, PLCG1, SBK1, PGAP4, OTUD3, KIAA1210, LMTK3, KCNQ3, ELMOD1, TBC1D25, SYVN1, POFUT4, NETO1, WHAMM, NAA50, MYRIP, SP2, FGD6, MLEC, TGFBRAP1, SPRN, TRIM41, MARCHF8, FBXO10, CDC37, CDS2, RAP1GDS1, RWDD1, C6orf120, MMAB, USP31, SNAP29, CRTC1, ZIC5, TNRC6B, CTDSPL, RALY, MRPL52, NRIP3, POMGNT1, DCAF11, RALGPS1, KLHDC8A, SGSM2, RCAN1, TGIF2, KIAA0753, SCN1A, ZFHX4, FOXN3, EHD4, ANKRD52, HSBP1, AXL, AREG, SLC30A3, ORAI3, VAMP2, SHKBP1, PPP6C, SNTB2, FAM167A, NECTIN1, PPP3R1, MAGT1, LYPLAL1, GNAQ, STRN3, MYOCD, DNAH3, SEPTIN3, RRAGD, TSPAN18, TNPO3, SMIM30, GPR158, CAPN5, TRIM44, DLL1, KMT2D, ACSL4, FRK, ERGIC1, ZC3H12B, TRANK1, ZDHHC16, VPS4A, USP24, PIP5K1A, SCML2, CACNB3, GPX8, TNKS, NCEH1, POGZ, ARHGAP26, PDE4B, JAKMIP1, TMEM134, TSN, DMWD, MRPL3, TBC1D13, TOB2, DHRS13, MYO18A, ADD2, CHST12, SLCO3A1, LIN28A, ZC3H4, TBCK, RRAGC, INHBB, FOSL1, NAV3, EVI5L, HSPA1B, CCND1, SLC44A2, GDAP1L1, DAB2IP, CCNE2, RALGPS2, GRID1, GCH1, GAS1, PPFIA1, MYH9, SLC23A3, ADAT2, DIPK2A, ERP44, TCF12, TMEM126B, PPARGC1B, GOLPH3L, GRM7, CDH4, IGSF1, ZNF423, LMAN1, MCIDAS, PRPF38B, PITPNM2, SLC7A2, TNRC18, FNDC8, LGR4, FUT9, PDK3, PITPNC1, PRKD1, SPRY3, C1QL3, APH1A, NSD1, LMBR1L, PEX5L, THRA, DGKH, EML5, SPCS2, LHX2, TRAFD1, ATP1A2, MSANTD3-TMEFF1, LRRC7, AP3S2, PCDH1, CAPN6, ADAM11, TSPAN14, RRAS, LIMD2, ZNF304, GREM2, HCN3, SATB1, ZNF282, BCL9L, TMEM109, AHCYL2, PARP15, B4GALT2, MGAT5B, GLCE, UNC45A, CPD, SLC12A2, TRPM3, GATAD2B, VWA5B2, RNF152, ANK3, FXYD2, PPP1R11, ZNF644, GORASP2, PPP1R16B, RNF44, VTI1B, TBC1D30, SGPP1, HYCC2, CASTOR2, TMEFF1, DNAJB1, WDR37, SLC2A4RG, PEAK1, KLF4, TMEM255A, FRMD5, SLC25A27, WNT1, FAM81A, TFCP2L1, GIGYF1, SLC27A4, PTPRD, DGKI, NAPEPLD, MYADM, TOM1, YTHDC1, RORA, ADK, ATXN7L1, ADGRG2, HK1, RIC8B, TASOR, DSEL, PROX1, SPOUT1, GPR85, AGO4, IRF2BP2, JADE2, CACNA2D1, LOXL3, GSG1, ANKS1A, MDM4, TMUB2, MAPT, KLC2, NFE2L1, CACNA2D2, NOS1AP, HOXA13, NDST1, HNRNPA1, IQGAP3, MAP4K4, PRKACB, OSGIN2, SATB2, POFUT1, C3orf70, RALGDS, G3BP1, B3GAT1, SEMA4F, ASIC2, SLC8A1, MON2, RPS6KA4, GLRA3, F2RL2, CHMP7, BRINP1, CNTD1, GALNT10, BMP8B, NR4A2, RANBP10, GRIN2B, SMTNL2, FKBP1B, PURB, CES4A, TMEM97, RDH11, NRXN2, PDE3A, TTC19, NEK9, FUT8, BCL11B, PKP4, RAB4A, PCNX1, RTN4RL1, KLF7, EVX2, XYLT1, BRPF3, ACVR2B, CAMSAP1, CPLX2, PER2, MBD6, FNDC3B, STAC2, SLC7A6, HS2ST1, ZMYM4, PGAP2, CASP2, IKZF1, PGRMC2, KCTD16, ISY1-RAB43, DIXDC1, CALN1, PALLD, MLLT3, TRARG1, GALNT7, MRAS, SDHC, PAOX, CDKN1C, PARP8, NEDD4L, TMEM25, SURF4, KCNN3, SMAD4, CERS6, POLR3H, JMJD1C, GHDC, ASB1, SIDT2, KDM7A, TAF4B, CRHR1, ABTB3, ADAM22, CNTN2, PPP1R10, HECW2, CHD1, ARHGAP36, CACNG2, OTUD7A, PLOD1, CCDC88A, FOSB, TM7SF3, CA7, CSF1R, HCFC2, DDX17, AFF4, PDE7B, PACS1, CADM4, TRIM13, MTMR9, MTCL1, LRRC40, RGS17, CLCN3, AMER2, ZNF275, BNC2, TSLIG2, SHANK3, RNF34, PLA2G15, GPC6, NOTCH2, PLAG1, LONRF3, UNC13C, DOCK3, DCAF7, TMEM216, STK38L, ZDHHC23, ZCCHC17, GNAO1, RASGRP4, TMOD2, LIN54, NRN1, CSMD1, ADCY5, SIPA1, POU3F3, EMX1, ORMDL3, LMNB2, WAC, C22orf23, G6PC3, PPM1A, SVOP, SLC6A1, AFF3, ADO, ARHGAP44, CNTNAP1, FOXP2, FRMD4A, CLOCK, MPP2, SHE, PKIA, KCNK3, UBP1, IGFBP3, SPEN, PLEKHH2, FAM117B, ASPHD2, FAM76A, GFRA1, NOTCH1, AGTRAP, GPR12, MLLT1, SMIM15, SLC38A12, TMCC3, DCP1A, THTPA, KREMEN1, RGS7BP, MPPED2, RAB11FIP4, ZER1, RBCK1, CTNND1, CTRC, SEC16A, SLC4A5, ZNF579, ACSL1, ZBTB46, LGI1, FOXN2, TAF5, MCFD2, FOXP1, JPH3, DORIP1, HOOK3, BCL2L13, GRAP2, ATMIN, JAG1, NEUROD2, PNOC, ATXN7L3, LCMT2, ELL2, MYCN, SOCS4, TMEM200B, PDXK, MTUS1, PODXL, SLC4A7, RAP1GAP, TOX, FAT4, MTA2, ADAM10, HPX, MAP1A, RET, EEA1, TPD52, ALDOA, GABRB1, SNX15, SHISA7, GPR26, ONECUT2, SUPT6H, SPTBN2, CTDSP2, E2F5, SIDT1, UHRF2, ATOH1, NAV1, SRPRA, JCAD, TP73, GNAI2, SZRD1, ARID4B, PEG10, SAMD12, CUEDC1, RNF213, FKBP9, PEA15, NCOA1, LPAR2, CDK6, ARPC4-TTLL3, DPYSL4, E2F3, CCDC85A

Column: oncotarget-08-106844-s004.xlsx-Sheet1-Ortholog_of_target_gene
Caption: involved in the formation and maturation of IPCs were found and are listed in **Supplementary Table 3**
Genes (77): CA7, CTNND2, ZNF304, PDE7B, DNAJC16, RGS17, TM9SF3, RRAS, KIAA1217, OSGIN2, WASF1, CACNB3, AHCYL2, CR2, MSL2, CAMK4, FOXP1, UHRF2, JAG1, MRAS, ALDOA, VAMP2, RAP1GDS1, ACSL4, ARID4B, FLOT2, MAP2K1, CBFA2T3, CUEDC1, LMAN2L, TPD52, PSD3, ZMYM4, POGZ, LGR4, BRPF3, PDGFRA, TTC19, MTA2, TGIF2, GABRA3, SHKBP1, RIC8B, MDM4, ALCAM, MAP1A, MYRIP, FBXO30, MYH9, TANC2, DAAM1, ATMIN, PPFIA1, NRIP3, ACSL1, SLC4A7, NAV3, FOXJ2, GREM2, DDX17, KCNK3, MET, PTPRM, TOX, PPP1R11, MTUS1, PIP5K1A, STRN3, ZCCHC17, ZFHX4, PREB, EVI5L, DGKI, LRRC40, LRRC7, PNOC, SAR1A
